Gene lists read by software from the paper's tables and supplementary files (Rummagene). Names were converted to human gene symbols, whatever the organism studied; row order is not kept.

Genes (10): RCHY1, TRIM29, STUB1, HUWE1, COP1, RNF128, MDM2, TRIM24, TRIM71, PML
Column: cells-09-01656.nxml--E3_Ligases
Caption: numerous E3 ubiquitin ligases can target both wt and mtp53 for degradation or inactivation (**Table 1**)  Wild-type/mutant p53-targeting E3 ligases in cancerRING-finger E3 ligasesMDM2RNF128PIRH2COP1TRIM protein familyTRIM71TRIM24TRIM19TRIM32, TRIM39, TRIM59, TRIM66TRIM21, TRIM25, TRIM28TRIM29TRIM8, TRIM13OthersCHIPCullin 4BCullin 7Cullin 9HUWE1

Paper: PMC7407405
